Paper: PMC5432614
Gene lists read by software from the paper's tables and supplementary files (Rummagene). Names were converted to human gene symbols, whatever the organism studied; row order is not kept.

Column: fphys-08-00306.nxml--Symbol
Caption: of molecules after searching each dataset for specific terms that are provided in Tables **2**  Mitochondrial ribosomal protein gene expression list obtained from the RNAseq dataset of breast muscle tissue generated by Bottje et al. (2017) showing log2 high feed efficiency—log2 low feed efficiency (M), the gene symbol and the gene nameMRPL55MRPL24MRPS18CMRPL9MRPL17MRPL18MRPL42MRPS11MRPS22MRPS35MRPL21MRPL44MRPL2MRPL47MRPS5MRPS21MRPS23MRPL16MRPL35MRPS31MRPL3MRPL38MRPL32MRPL54MRPS26MRPL46MRPL51MRPS25MRPS2MRPL50MRPL10MRPL23MRPL39MRPL48MRPS18AMRPL40MRPS36MRPS9MRPL14MRPS6MRPS34MRPL1MRPL20MRPS15MRPL28MRPL53MRPL37MRPL22MRPS7MRPS10MRPS14MRPS30MRPL15MRPS27MRPL41MRPS33MRPL13MRPS17
Genes (58): MRPS14 MRPL21 MRPL40 MRPS18C MRPL41 MRPL2 MRPS18A MRPS10 MRPL9 MRPL54 MRPL23 MRPS2 MRPS5 MRPS11 KGD4 MRPL20 MRPL53 MRPL28 MRPL44 MRPS31 MRPL18 MRPL14 MRPL3 MRPL48 MRPL24 MRPS7 MRPL51 MRPS25 MRPS30 MRPL32 MRPS15 MRPL10 MRPS22 MRPS9 MRPS6 MRPS23 MRPL55 MRPS35 MRPL22 MRPL15 MRPS26 MRPS27 MRPL16 MRPS34 MRPL39 MRPL37 MRPL42 MRPL35 MRPL1 MRPL13 MRPL17 MRPL47 MRPS33 MRPS17 MRPS21 MRPL46 MRPL38 MRPL50
